Paper: PMC7599237
Gene lists read by software from the paper's tables and supplementary files (Rummagene). Names were converted to human gene symbols, whatever the organism studied; row order is not kept.

Column: 41598_2020_75312_MOESM7_ESM.docx-0-Antigen
Caption: 4 °C with surface antibodies (details regarding the antibodies are given in Supplementary Table **II**)  Supplementary Information 7
Genes (8): CD14 CD19 CD4 CD8A GATA3 NCAM1 RORC TBX21
